Gene lists read by software from the paper's tables and supplementary files (Rummagene). Names were converted to human gene symbols, whatever the organism studied; row order is not kept.

Genes (5): CASP3, NGF, GAPDH, MMP7, RSPO2
Column: IJM-16-68.nxml-Table_1-Primer

Paper: PMC11055435
